Gene lists read by software from the paper's tables and supplementary files (Rummagene). Names were converted to human gene symbols, whatever the organism studied; row order is not kept.

Genes (89): PI3, RGS2, TMEM176B, GZMK, HLA-DRB1, S100A10, RSAD2, PRF1, UGCG, CFD, TLE5, RPS13, CD74, PGLYRP1, CD79A, CXCR2, CD3D, RPS4X, IL32, IFITM3, IL7R, MS4A1, RPL32, GZMH, HLA-DQB1, LYPD2, HLA-DQA1, JCHAIN, IFIT1, CRISP3, CTSW, FCN1, KLRD1, MZB1, RPS18, HBB, RETN, FGFBP2, CCL5, NCOR2, HBA1, PADI4, EEF1B2, CD3G, LYZ, ISG15, LGALS2, ANPEP, RPS3, S100A12, TCL1A, MX1, CYP4F3, MME, LDHB, MS4A3, GZMA, RPS21, HBA2, GZMB, DEFA3, LTF, MS4A7, AIF1, VCAN, CD2, CDKN1C, BPI, LCN2, HLA-DPA1, HLA-DRB5, IFIT2, RPS3A, IFIT3, LGALS1, RPL5, IGLL5, CST3, RPS12, FCGR3A, SLC11A1, HERC5, NKG7, HLA-DPB1, CAMP, AP1S2, HOPX, GNLY, HLA-DRA
Column: 40001_2024_1991_MOESM3_ESM.xlsx-Table_S2_Cell_annotation_marker-Unnamed_7

Genes (42): IL7R, HLA-DRB1, NCF1, CXCR2, GZMA, IL32, GNLY, LGALS1, HOPX, RPS3, S100A10, IFIT3, MS4A1, HLA-DRA, MME, RGS2, IFIT2, LDHB, LYZ, CD3D, GZMB, LGALS2, CD79A, TCL1A, PRF1, VCAN, CST3, CD74, FGFBP2, CD3G, FCN1, RPS12, FCGR3B, CCL5, RPS4X, KLRD1, CMTM2, NKG7, CTSW, SAT1, NCOR2, MNDA
Column: 40001_2024_1991_MOESM4_ESM.xlsx-Main_celltype_markers_top10-Unnamed_7

Paper: PMC11360321
